Gene lists read by software from the paper's tables and supplementary files (Rummagene). Names were converted to human gene symbols, whatever the organism studied; row order is not kept.

Genes (1044): A2M, AANAT, ACE, ACE2, ADA, ADAM10, ADAM11, ADAM12, ADAM15, ADAM17, ADAM2, ADAM23, ADAM28, ADAM29, ADAM7, ADAM9, ADAMTS3, ADCYAP1, ADGRB1, ADIPOQ, ADM, ADM2, AFDN, AGRN, AGRP, AGT, AGTRAP, AHSG, AIMP1, ALB, ALCAM, ALKAL1, ALKAL2, AMBN, AMELX, AMELY, AMH, ANG, ANGPT1, ANGPT2, ANGPT4, ANGPTL1, ANGPTL2, ANGPTL3, ANGPTL4, ANGPTL7, ANOS1, ANPEP, ANXA1, ANXA2, APELA, APLN, APOA1, APOA2, APOA4, APOB, APOC1, APOC2, APOC3, APOC4, APOD, APOE, APP, AREG, ARF1, ARF4, ARF6, ARTN, ASIP, AVP, AZGP1, B2M, BAG6, BCAN, BDNF, BGN, BMP1, BMP10, BMP15, BMP2, BMP3, BMP4, BMP5, BMP6, BMP7, BMP8A, BMP8B, BMPR1B, BSG, BST1, BST2, BTC, BTLA, C1QA, C1QB, C1QTNF1, C1QTNF5, C3, C4A, C4B, C4BPA, C5, C6orf15, CADM1, CADM3, CALCA, CALCB, CALR, CAMP, CCK, CCL1, CCL11, CCL13, CCL14, CCL15, CCL16, CCL17, CCL18, CCL19, CCL2, CCL20, CCL21, CCL22, CCL23, CCL24, CCL25, CCL26, CCL27, CCL28, CCL3, CCL3L1, CCL3L3, CCL4, CCL4L1, CCL4L2, CCL5, CCL7, CCL8, CCN1, CCN2, CCN3, CCN4, CCN6, CD14, CD160, CD177, CD1D, CD200, CD226, CD24, CD28, CD34, CD36, CD40LG, CD47, CD48, CD55, CD58, CD59, CD5L, CD6, CD70, CD72, CD80, CD84, CD9, CD99, CDH1, CDH15, CDH2, CDH3, CDH4, CDH5, CEACAM1, CEACAM16, CEACAM5, CEACAM6, CEACAM8, CEL, CELA3B, CER1, CFAP276, CFC1, CFH, CFP, CGA, CGB3, CGB5, CGN, CHAD, CIRBP, CKLF, CLCF1, CLDN11, CLDN24, CLEC11A, CLEC2B, CLEC3A, CLEC4G, CNTF, CNTN1, CNTN2, CNTN3, CNTN4, CNTN6, COL10A1, COL11A1, COL11A2, COL12A1, COL13A1, COL14A1, COL15A1, COL16A1, COL17A1, COL18A1, COL19A1, COL1A1, COL1A2, COL20A1, COL21A1, COL22A1, COL24A1, COL26A1, COL27A1, COL28A1, COL2A1, COL3A1, COL4A1, COL4A2, COL4A3, COL4A4, COL4A5, COL4A6, COL5A1, COL5A2, COL5A3, COL6A1, COL6A2, COL6A3, COL6A5, COL6A6, COL7A1, COL8A1, COL8A2, COL9A1, COL9A2, COL9A3, COLQ, COMP, COPA, CORT, CP, CPAMD8, CRH, CRIPTO, CRISP2, CRISP3, CRLF2, CRP, CRTAM, CSF1, CSF2, CSF3, CSH1, CSH2, CSHL1, CSPG4, CTF1, CTHRC1, CTLA4, CTSG, CUBN, CX3CL1, CXADR, CXCL1, CXCL10, CXCL11, CXCL12, CXCL13, CXCL14, CXCL16, CXCL17, CXCL2, CXCL3, CXCL5, CXCL6, CXCL8, CXCL9, CYTL1, DAG1, DCN, DEFB1, DEFB103A, DEFB103B, DEFB106A, DEFB4A, DEFB4B, DHH, DKK1, DKK2, DKK3, DKK4, DLK1, DLK2, DLL1, DLL3, DLL4, DMP1, DNAJB11, DRAXIN, DSC1, DSC2, DSC3, DSCAM, DSG1, DSG2, DSPP, DUSP18, EBI3, ECM1, EDA, EDIL3, EDN1, EDN2, EDN3, EFEMP1, EFEMP2, EFNA1, EFNA2, EFNA3, EFNA4, EFNA5, EFNB1, EFNB2, EFNB3, EGF, EGFL8, EGFR, ENAM, ENHO, ENTPD1, EPCAM, EPGN, EPHA4, EPHB1, EPHB2, EPHB3, EPHB4, EPHB6, EPO, ERBB3, EREG, ERFE, ESAM, F10, F11, F11R, F12, F13A1, F2, F7, F8, F9, FABP5, FAM3B, FAM3C, FAM3D, FARP2, FASLG, FAT4, FBLN1, FBLN2, FBN1, FCER2, FCN2, FGA, FGB, FGF1, FGF10, FGF11, FGF12, FGF13, FGF14, FGF16, FGF17, FGF18, FGF19, FGF2, FGF20, FGF21, FGF22, FGF23, FGF3, FGF4, FGF5, FGF6, FGF7, FGF8, FGF9, FGFR2, FGFR3, FGFR4, FGG, FGL1, FIRRM, FLT3LG, FN1, FNDC5, FSHB, FST, FSTL1, FYN, GAD1, GAL, GALP, GAS6, GAST, GC, GCG, GDF1, GDF10, GDF11, GDF15, GDF2, GDF3, GDF5, GDF6, GDF7, GDF9, GDNF, GH1, GH2, GHRH, GHRL, GIP, GNRH1, GNRH2, GP1BA, GPC3, GPC6, GPHA2, GPHB5, GPI, GREM1, GRN, GRP, GSTM2, GSTO1, GSTP1, GZMA, GZMB, HAS2, HAVCR1, HBEGF, HCRT, HDC, HEBP1, HGF, HHIPL2, HHLA2, HLA-A, HLA-B, HLA-C, HLA-DMA, HLA-DMB, HLA-DOA, HLA-DOB, HLA-DPA1, HLA-DPB1, HLA-DQA1, HLA-DQA2, HLA-DQB1, HLA-DQB2, HLA-DQB3, HLA-DRA, HLA-DRB1, HLA-DRB3, HLA-DRB4, HLA-DRB5, HLA-E, HLA-F, HLA-G, HMGB1, HP, HPX, HRAS, HRG, HSPA1A, HSPA4, HSPG2, IAPP, IBSP, ICAM1, ICAM2, ICAM3, ICAM4, ICAM5, ICOSLG, IFNA1, IFNA10, IFNA13, IFNA14, IFNA16, IFNA17, IFNA2, IFNA21, IFNA4, IFNA5, IFNA6, IFNA7, IFNA8, IFNB1, IFNE, IFNG, IFNK, IFNL1, IFNL2, IFNL3, IFNL4, IFNW1, IGF1, IGF2, IGFBP4, IGFL1, IGFL2, IGFL3, IGSF11, IHH, IL10, IL11, IL12A, IL12B, IL13, IL15, IL15RA, IL16, IL17A, IL17B, IL17C, IL17F, IL18, IL19, IL1A, IL1B, IL1RAPL1, IL1RN, IL2, IL20, IL21, IL22, IL23A, IL24, IL25, IL26, IL27, IL3, IL31, IL32, IL33, IL34, IL36A, IL36B, IL36G, IL36RN, IL37, IL38, IL4, IL5, IL6, IL7, IL9, INHA, INHBA, INHBB, INHBC, INHBE, INS, INSL3, INSL5, ITGA2B, ITGAL, ITGAV, ITGAX, ITGB1, ITGB2, ITGB3BP, ITGB4, ITIH2, IZUMO1, JAG1, JAG2, JAM2, JAM3, KISS1, KITLG, KL, KLK3, KLRB1, KLRF2, KLRK1, KMT2E, KNG1, KRTAP4-12, L1CAM, LACRT, LAIR1, LAMA1, LAMA2, LAMA3, LAMA4, LAMA5, LAMB1, LAMB2, LAMB3, LAMC1, LAMC2, LAMC3, LCK, LCN1, LCN2, LEAP2, LEFTY1, LEFTY2, LEP, LGALS1, LGALS3, LGALS3BP, LGALS8, LGALS9, LGI1, LGI2, LGI3, LGI4, LHB, LIF, LILRB1, LIN7C, LIPC, LIPH, LPA, LPL, LRFN3, LRFN5, LRIG1, LRIG2, LRP1B, LRPAP1, LRRC4B, LTA, LTB, LTBP1, LTBP3, LTF, LUM, LY6G5C, LY86, LY9, LYZ, MADCAM1, MAG, MATN1, MBL2, MCAM, MDK, MEGF10, MELTF, MEPE, MFAP2, MFAP5, MFGE8, MFNG, MIA, MICA, MICB, MIF, MLN, MMP1, MMP12, MMP13, MMP2, MMP7, MMP9, MMRN2, MPZ, MPZL1, MSMP, MST1, MSTN, MUC1, MUC7, MYL9, MYOC, NAMPT, NCAM1, NCAM2, NCAN, NCR3LG1, NDP, NECTIN1, NECTIN2, NECTIN3, NECTIN4, NEGR1, NELL2, NFASC, NGF, NID1, NID2, NLGN1, NLGN2, NLGN3, NLGN4X, NMB, NMS, NMU, NODAL, NPB, NPFF, NPNT, NPPA, NPPB, NPPC, NPS, NPTX1, NPTX2, NPVF, NPW, NPY, NRG1, NRG2, NRG3, NRG4, NRTN, NRXN3, NTF3, NTF4, NTN1, NTN3, NTN4, NTNG1, NTNG2, NTRK3, NTS, NUCB2, NXPH1, NXPH2, NXPH3, OBP2A, OCLN, OGN, OLFM2, OMD, OMG, ORM1, OSM, OSTN, OXT, P4HB, PAPLN, PCNA, PCSK1N, PCSK9, PDAP1, PDCD1, PDCD1LG2, PDGFA, PDGFB, PDGFC, PDGFD, PDPN, PDYN, PECAM1, PENK, PF4, PF4V1, PGF, PGLYRP1, PIGA, PIGF, PIP, PLAT, PLAU, PLEKHO2, PLG, PLTP, PLXNB1, PLXNB2, PMCH, PNOC, PODXL, PODXL2, POMC, PON2, POSTN, PPBP, PPY, PRG4, PRL, PRLH, PRND, PROC, PROK1, PROK2, PROS1, PRSS1, PRSS2, PRSS23, PRSS3, PSAP, PSEN1, PSPN, PTDSS1, PTGS2, PTH, PTH2, PTHLH, PTMA, PTN, PTPN11, PTPN6, PTPRC, PTPRK, PTPRM, PVR, PYY, QDPR, QRFP, RAET1E, RAET1G, RAET1L, RARRES2, RBP3, RBP4, RELN, REN, RETN, RGMA, RGMB, RIMS1, RIMS2, RLN1, RLN2, RLN3, RNASE2, ROBO1, ROBO2, RPH3A, RPS19, RPS27A, RSPO1, RSPO2, RSPO3, RSPO4, RTN4, S100A1, S100A10, S100A12, S100A4, S100A8, S100A9, S100B, SAA1, SCGB1A1, SCGB3A1, SCGB3A2, SCT, SDC2, SECTM1, SELE, SELL, SELP, SELPLG, SEMA3A, SEMA3B, SEMA3C, SEMA3D, SEMA3E, SEMA3F, SEMA3G, SEMA4A, SEMA4B, SEMA4D, SEMA4F, SEMA4G, SEMA5A, SEMA5B, SEMA6A, SEMA6B, SEMA6D, SEMA7A, SERPINA1, SERPINA7, SERPINC1, SERPINE1, SERPINE2, SERPINF1, SERPING1, SERTAD1, SFRP1, SFRP2, SFTPA1, SFTPA2, SFTPD, SHANK1, SHBG, SHH, SIGLEC1, SIGLEC10, SIRPA, SIRPB2, SIRPG, SLAMF1, SLAMF6, SLAMF7, SLIT1, SLIT2, SLIT3, SLITRK1, SLITRK2, SLITRK3, SLITRK5, SLITRK6, SLPI, SLURP1, SLURP2, SNCA, SORBS1, SOST, SOSTDC1, SPINK1, SPINT1, SPN, SPON1, SPON2, SPP1, SPTAN1, SPTBN2, SPX, SST, ST6GAL1, SYK, TAC1, TAC3, TAC4, TAFA4, TCN1, TCN2, TCTN1, TF, TFF1, TFF2, TFF3, TFPI, TG, TGFA, TGFB1, TGFB2, TGFB3, TGM2, TGS1, THBS1, THBS2, THBS3, THBS4, THPO, THY1, TIGIT, TIMD4, TIMP1, TIMP2, TIMP3, TNC, TNF, TNFRSF11B, TNFRSF6B, TNFSF10, TNFSF11, TNFSF12, TNFSF13, TNFSF13B, TNFSF14, TNFSF15, TNFSF18, TNFSF4, TNFSF8, TNFSF9, TNN, TNR, TNXB, TP53, TPH1, TRH, TSHB, TSLP, TTR, TXLNA, TYROBP, UCN, UCN2, UCN3, ULBP1, ULBP2, ULBP3, UTS2, UTS2B, VASP, VCAM1, VCAN, VCL, VEGFA, VEGFB, VEGFC, VEGFD, VGF, VIP, VSTM1, VTN, VWF, WIF1, WNT1, WNT10A, WNT10B, WNT11, WNT16, WNT2, WNT2B, WNT3, WNT3A, WNT4, WNT5A, WNT5B, WNT6, WNT7A, WNT7B, WNT8A, WNT8B, WNT9A, WNT9B, XCL1, XCL2, YARS1, YBX1, ZG16B, ZP3
Column: 43587_2023_514_MOESM3_ESM.xlsx-ST2-LIGAND_1
Caption: Our approach resulted in 4,582 mouse LRIs (simple: 3,479, complex: **1**)  Supplementary Tables

Genes (17): BMPR2, CRLF1, CSF1, HCST, IL12A, IL12B, IL17F, IL23A, IL27, INHBB, ITGA4, ITGA6, ITGAL, ITGAM, ITGB2, ITGB3, LTA
Column: 43587_2023_514_MOESM3_ESM.xlsx-ST2-LIGAND_2
Caption: Our approach resulted in 4,582 mouse LRIs (simple: 3,479, complex: **1**)  Supplementary Tables

Genes (937): A1BG, ABCA1, ACE2, ACKR1, ACKR2, ACKR3, ACKR4, ACKR5, ACVR1, ACVR1B, ACVR1C, ACVR2A, ACVR2B, ACVRL1, ADAM11, ADAM17, ADAM22, ADAM23, ADCYAP1R1, ADGRB2, ADGRE2, ADGRE5, ADGRG1, ADGRG3, ADGRG5, ADGRL1, ADGRL2, ADGRL4, ADGRV1, ADIPOR1, ADIPOR2, ADORA1, ADORA2A, ADORA2B, ADORA3, ADRA2A, ADRB2, ADRB3, AGER, AGTR1, AGTR2, ALCAM, ALK, AMFR, AMHR2, ANTXR1, APCDD1, APLNR, APLP1, APLP2, APP, AQP1, AQP5, AR, ASGR1, ASGR2, ASIC3, ATP1A3, ATP6AP2, ATRN, AVPR1A, AVPR1B, AVPR2, AXL, B2M, BAMBI, BCAM, BDKRB1, BDKRB2, BEX3, BMPR1A, BMPR1B, BMPR2, BOC, BRS3, C1QBP, C3AR1, C5AR1, C5AR2, CACHD1, CACNA1C, CADM1, CADM3, CADM4, CALCR, CALCRL, CANX, CAP1, CATSPER1, CAV1, CCBE1, CCKAR, CCKBR, CCR1, CCR10, CCR2, CCR3, CCR4, CCR5, CCR6, CCR7, CCR8, CCR9, CCRL2, CD109, CD151, CD163, CD177, CD180, CD19, CD1A, CD1B, CD1D, CD2, CD200R1, CD200R1L, CD209, CD22, CD226, CD24, CD244, CD247, CD248, CD27, CD274, CD28, CD300LB, CD300LF, CD320, CD33, CD34, CD36, CD38, CD3D, CD3G, CD4, CD40, CD44, CD46, CD47, CD48, CD5, CD52, CD53, CD63, CD68, CD69, CD7, CD74, CD79A, CD80, CD81, CD82, CD83, CD84, CD86, CD8A, CD8B, CD9, CD93, CD96, CD99, CDH1, CDH10, CDH11, CDH15, CDH19, CDH2, CDH3, CDH4, CDH5, CDH6, CDH7, CDON, CEACAM5, CEACAM6, CEACAM8, CELSR1, CELSR2, CELSR3, CFC1, CFC1B, CHL1, CHRM3, CHRNA1, CHRNA10, CHRNA2, CHRNA3, CHRNA4, CHRNA5, CHRNA6, CHRNA7, CHRNA9, CHRNB1, CHRNB2, CHRNB3, CHRNB4, CHRND, CHRNE, CHRNG, CLDN11, CLDN2, CLDN24, CLDN4, CLEC10A, CLEC12A, CLEC14A, CLEC1B, CLEC2A, CLEC2B, CLEC2D, CLEC4M, CMKLR1, CNR1, CNR2, CNTFR, CNTN1, CNTN2, CNTNAP1, COL13A1, COL17A1, COLEC12, CR1, CR2, CRHR1, CRHR2, CRIPTO, CRLF3, CSF1R, CSF2RB, CSF3R, CSPG4, CTLA4, CX3CR1, CXADR, CXCR1, CXCR2, CXCR3, CXCR4, CXCR5, CXCR6, DAG1, DCBLD2, DCC, DCHS1, DDR1, DDR2, DIP2A, DPP4, DRD4, DSC1, DSC2, DSC3, DSG2, DSG3, DSG4, DYSF, EDA, EDA2R, EDAR, EDNRA, EDNRB, EFNA3, EFNB2, EFNB3, EGFR, ENG, ENO1, ENPEP, EPB41L1, EPCAM, EPHA1, EPHA10, EPHA2, EPHA3, EPHA4, EPHA5, EPHA6, EPHA7, EPHA8, EPHB1, EPHB2, EPHB3, EPHB4, EPHB6, EPOR, ERAP1, ERBB2, ERBB3, ERBB4, ERG28, ESAM, EZR, F11R, F2R, F2RL1, F2RL2, F2RL3, F3, FAP, FAS, FASLG, FCER1A, FCER2, FCGR1A, FCGR2A, FCGR3B, FCRL4, FFAR2, FGA, FGFR1, FGFR2, FGFR3, FGFR4, FGFRL1, FLOT1, FLRT3, FLT1, FLT3, FLT4, FPR1, FPR2, FPR3, FSHR, FXYD6, FZD1, FZD10, FZD2, FZD3, FZD4, FZD5, FZD6, FZD7, FZD8, FZD9, GALR1, GALR2, GALR3, GAS1, GCGR, GFRA1, GFRA2, GFRA3, GFRA4, GFRAL, GHR, GHRHR, GHSR, GIPR, GJB2, GLG1, GLP1R, GLP2R, GLRA2, GNRHR, GP1BA, GP5, GP6, GP9, GPC1, GPC2, GPC4, GPC5, GPIHBP1, GPNMB, GPR101, GPR135, GPR151, GPR152, GPR162, GPR171, GPR19, GPR20, GPR25, GPR35, GPR37, GPR37L1, GPR39, GPR42, GPR75, GPR83, GPR84, GPRC5B, GPRC5D, GPRC6A, GRIN2A, GRIN2B, GRIN2C, GRIN2D, GRM1, GRM4, GRM5, GRM7, GRPR, GYPE, HAVCR1, HAVCR2, HBEGF, HCRTR1, HCRTR2, HFE, HHIP, HJV, HLA-C, HLA-DPA1, HLA-DPB1, HLA-DQB2, HLA-DRB1, HLA-F, HLA-G, HMMR, HRH1, HRH2, HRH3, HRH4, HTR1A, HTR1B, HTR1D, HTR1E, HTR1F, HTR2A, HTR2B, HTR2C, HTR4, HTR5A, HTR6, HTR7, ICAM1, ICAM2, ICAM3, ICOS, IDE, IFITM1, IFNAR1, IFNAR2, IFNGR1, IFNLR1, IGF1R, IGF2R, IGFLR1, IL10RA, IL10RB, IL11RA, IL12RB1, IL12RB2, IL13RA1, IL13RA2, IL15RA, IL17RA, IL17RB, IL17RC, IL18, IL18BP, IL18R1, IL1R1, IL1R2, IL1RAPL1, IL1RAPL2, IL20RA, IL20RB, IL21R, IL22RA1, IL22RA2, IL23R, IL27RA, IL2RA, IL2RB, IL2RG, IL31RA, IL33R, IL36R, IL36RN, IL3RA, IL4R, IL6R, IL6ST, IL7R, IL9R, INSR, ITGA1, ITGA10, ITGA11, ITGA2, ITGA2B, ITGA3, ITGA4, ITGA5, ITGA6, ITGA7, ITGA8, ITGA9, ITGAD, ITGAL, ITGAM, ITGAV, ITGAX, ITGB1, ITGB2, ITGB3, ITGB4, ITGB5, ITGB6, ITGB7, ITGB8, IZUMO1R, JAM2, JAM3, JAML, KCNA3, KCND1, KCND2, KCNJ10, KCNJ15, KCNJ4, KDR, KEL, KIDINS220, KIR2DL1, KIR2DL2, KIR2DL3, KIR2DL4, KIR2DS4, KIR3DL1, KIR3DL2, KIR3DS1, KISS1R, KIT, KL, KLB, KLRC1, KLRC2, KLRD1, KLRF1, KLRG1, KLRG2, KLRK1, KREMEN1, KREMEN2, L1CAM, LAG3, LAIR1, LAMA4, LAMP1, LAMP2, LAT, LDLR, LEPR, LGALS1, LGR4, LGR5, LGR6, LHCGR, LIFR, LILRA1, LILRA3, LILRA4, LILRB1, LILRB2, LILRB3, LILRB4, LINGO1, LMBR1L, LPAR1, LPAR2, LPAR3, LPAR4, LRFN3, LRFN5, LRP1, LRP10, LRP11, LRP2, LRP4, LRP5, LRP6, LRP8, LRRC4, LRRC4C, LSR, LTBR, LTK, LY6G6C, LY9, LY96, LYVE1, MADCAM1, MAG, MAGED1, MARCO, MAS1, MC1R, MC2R, MC3R, MC4R, MC5R, MCAM, MCHR1, MCHR2, MDGA1, MERTK, MET, MFRP, MLNR, MMP24, MPL, MPZ, MPZL1, MRC1, MRC2, MRGPRX1, MRGPRX2, MS4A4A, MSN, MST1R, MTNR1A, MTNR1B, MUC1, MUC5AC, MUC6, MUSK, NCAM1, NCAM2, NCR1, NCR2, NCR3, NCSTN, NECTIN1, NECTIN2, NECTIN3, NECTIN4, NEGR1, NEO1, NETO2, NGFR, NLGN4Y, NMBR, NMUR1, NMUR2, NOTCH1, NOTCH2, NOTCH3, NOTCH4, NPBWR1, NPBWR2, NPFFR1, NPFFR2, NPR1, NPR2, NPR3, NPSR1, NPTN, NPTXR, NPY1R, NPY2R, NPY4R, NPY5R, NRCAM, NRG1, NRP1, NRP2, NRSN1, NRXN1, NRXN2, NRXN3, NT5E, NTRK1, NTRK2, NTRK3, NTSR1, NTSR2, NUCLEOLIN, OCLN, OGFR, OLR1, OPRD1, OPRK1, OPRL1, OPRM1, OR1E1, OR1G1, ORAI2, OSMR, OXTR, P2RX7, P2RY14, P2RY6, PARD3, PDCD1, PDCD2, PDGFRA, PDGFRB, PECAM1, PGAP6, PGLYRP1, PGRMC1, PGRMC2, PHEX, PIGR, PILRA, PILRB, PITPNM3, PLAUR, PLD1, PLG, PLGRKT, PLSCR1, PLSCR4, PLXDC1, PLXDC2, PLXNA1, PLXNA2, PLXNA3, PLXNA4, PLXNB1, PLXNB2, PLXNB3, PLXNC1, PLXND1, PRLHR, PRLR, PROCR, PROKR1, PROKR2, PRTG, PTCH1, PTCH2, PTGDR2, PTGER2, PTGER3, PTGER4, PTGIR, PTH1R, PTH2R, PTK7, PTPRA, PTPRB, PTPRC, PTPRD, PTPRF, PTPRG, PTPRJ, PTPRK, PTPRM, PTPRR, PTPRS, PTPRZ1, PVR, PVRIG, QRFPR, RACK1, RAMP1, RAMP2, RAMP3, RECK, RET, RGMB, RHAG, RHBDF2, RHBDL2, RIPK1, RNF130, RNF43, ROBO1, ROBO2, ROBO3, ROBO4, ROR1, ROR2, ROS1, RPSA, RTN4R, RTN4RL1, RTN4RL2, RXFP1, RXFP2, RXFP3, RXFP4, RXRA, RYK, RYR1, RYR2, S1PR1, S1PR2, SCARA5, SCARB1, SCARF1, SCN5A, SCN8A, SCTR, SCUBE2, SDC1, SDC2, SDC3, SDC4, SELE, SELL, SELP, SELPLG, SEMA4C, SEMA4D, SIGIRR, SIGLEC10, SIGLEC5, SIGLEC9, SIRPA, SIRPB1, SIRPG, SLAMF1, SLAMF6, SLAMF7, SLC16A1, SLC16A2, SLC16A4, SLC16A7, SLC17A7, SLC18A2, SLC18A3, SLC1A5, SLC37A1, SLC40A1, SLC44A5, SLC45A3, SLC4A11, SLC5A11, SLC6A19, SLC7A1, SLC9C2, SMAP1, SMO, SORCS2, SORCS3, SORL1, SORT1, SPN, SSTR1, SSTR2, SSTR3, SSTR4, SSTR5, ST14, STAB2, STRA6, STX1A, STX3, STX4, SV2A, SV2B, SV2C, TACR1, TACR2, TACR3, TBXA2R, TECTA, TECTB, TEK, TFR2, TFRC, TGFBR1, TGFBR2, TGFBR3, THBD, THY1, TIE1, TIGIT, TLR1, TLR2, TLR4, TLR5, TLR6, TLR9, TMED5, TMEM219, TMEM222, TMEM67, TMIGD2, TMPRSS6, TNFRSF10A, TNFRSF10B, TNFRSF10C, TNFRSF10D, TNFRSF11A, TNFRSF11B, TNFRSF12A, TNFRSF13B, TNFRSF13C, TNFRSF14, TNFRSF17, TNFRSF18, TNFRSF19, TNFRSF1A, TNFRSF1B, TNFRSF21, TNFRSF25, TNFRSF4, TNFRSF6B, TNFRSF8, TNFRSF9, TNFSF10, TNFSF11, TPO, TRADD, TRAF2, TRAF3, TREM1, TREM2, TRHR, TRPM2, TRPM3, TRPV1, TRPV2, TRPV6, TSHR, TSPAN1, TSPAN10, TSPAN12, TSPAN14, TSPAN15, TSPAN17, TSPAN5, TYRO3, ULBP1, UNC5A, UNC5B, UNC5C, UNC5D, UTS2R, VANGL1, VANGL2, VASN, VIPR1, VIPR2, VLDLR, VSIR, VTCN1, XCR1, XPR1, ZNRF3
Column: 43587_2023_514_MOESM3_ESM.xlsx-ST2-RECEPTOR_1
Caption: Our approach resulted in 4,582 mouse LRIs (simple: 3,479, complex: **1**)  Supplementary Tables

Genes (95): ACVR1, ACVR2A, ACVR2B, BMPR1A, BMPR1B, BMPR2, CD44, CD8B, CNTNAP1, CNTNAP2, CRLF2, CSF2RA, CXCR2, CXCR4, ERBB2, ERBB3, ERBB4, FCGRT, FGG, FPR3, GFRA1, GFRA2, GFRA3, GFRA4, GP1BB, HCST, IFNAR2, IFNGR2, IFNLR1, IL10RB, IL12RB1, IL12RB2, IL13RA2, IL17RB, IL17RC, IL17RE, IL18R1, IL18RAP, IL1RAP, IL20RB, IL23R, IL2RB, IL2RG, IL3RA, IL4R, IL5RA, IL6ST, ITGA1, ITGA10, ITGA11, ITGA2, ITGA3, ITGA4, ITGA5, ITGA6, ITGA7, ITGA8, ITGA9, ITGAD, ITGAE, ITGAL, ITGAM, ITGAV, ITGB1, ITGB2, ITGB3, ITGB4, ITGB5, ITGB6, ITGB7, ITGB8, KDR, KLRC1, KLRC2, KLRC3, LIFR, LRP5, LRP6, LTBR, NRP2, OSMR, PDGFRB, PLXNA1, PLXNA2, PLXNA3, PLXNA4, RAMP1, RAMP2, RAMP3, RET, SIGIRR, TGFBR1, TGFBR2, TREM2, TYROBP
Column: 43587_2023_514_MOESM3_ESM.xlsx-ST2-RECEPTOR_2
Caption: Our approach resulted in 4,582 mouse LRIs (simple: 3,479, complex: **1**)  Supplementary Tables

Genes (6): CRIPTO, FGB, IL18RAP, IL2RG, IL6ST, TYROBP
Column: 43587_2023_514_MOESM3_ESM.xlsx-ST2-RECEPTOR_3
Caption: Our approach resulted in 4,582 mouse LRIs (simple: 3,479, complex: **1**)  Supplementary Tables

Paper: PMC10645595
